Gene lists read by software from the paper's tables and supplementary files (Rummagene). Names were converted to human gene symbols, whatever the organism studied; row order is not kept.

Genes (16): MMP1 MKI67 POSTN BUB1 COL10A1 HAPLN1 SCX BMP2 CXCL5 MMP3 MT1F TGFBR1 AIM2 CXCL6 ANOS1 GAPDH
Column: 13287_2022_Article_3038.nxml--Unnamed_0
Caption: and subjected to in-gel tryptic digestion. Thirty-six proteins were identified as listed in Table **2**  Identified tECM proteins (< 100 kDa)KERAPRELPDCNVIMFMODACTC1ACTA1ACTA2BGNACTBACTN2OGNLMNAANGPTL7ANXA2THBS4COMPTGFBIALBOLFML3LUMFBLN5COL1A1LOXSERPINF1TPM1DESDNASE1THBS1GSNASPNCOL1A2TNFAIP8L1TFPI2P4HBGFAP

Genes (36): VIM LMNA PRELP FMOD BGN ACTA2 GFAP DNASE1 LUM ANGPTL7 FBLN5 DCN ANXA2 ACTA1 THBS4 P4HB GSN ACTC1 THBS1 COL1A1 TFPI2 OLFML3 COL1A2 LOX COMP ALB ASPN OGN TGFBI KERA SERPINF1 ACTN2 TIPE1 TPM1 DES ACTB
Column: 13287_2022_Article_3038.nxml--Gene_symbol

Paper: PMC9338462
